Gene lists read by software from the paper's tables and supplementary files (Rummagene). Names were converted to human gene symbols, whatever the organism studied; row order is not kept.

Genes (11): SPHK1, S1PR1, KEAP1, PLPP1, GAPDH, ACER3, S1PR2, CERS6, CERS5, UGCG, PSAP
Column: v1.xml-Table_1-Gene

Genes (9): SPHK1, S1PR1, PLPP1, UGCG, CERS5, ACER3, KEAP1, PSAP, S1PR2
Column: v1.xml-Table_2-Antibody

Paper: PMC13647715
